Paper: PMC6399114
Gene lists read by software from the paper's tables and supplementary files (Rummagene). Names were converted to human gene symbols, whatever the organism studied; row order is not kept.

Column: Table_1.DOCX-0-Gene; fonc-09-00072.nxml--Gene
Caption: (AUC) values for all the genes in the three cancer types are presented in **Supplemental Table 1**  Click here for additional data file
Genes (32): BCL2 BCL2L1 BIRC5 CCNB1 CCND1 CDC25A CDH1 CDK1 CDKN1A CSF1 FGF2 FOS HIF1A ICAM1 IL1B IL6 ITGB4 ITGB6 JUN MCL1 MMP1 MMP2 MMP9 MUC1 MYC PIM1 PIM2 PTK2 STMN1 TWIST1 VEGFA VIM
